Paper: PMC9842508
Gene lists read by software from the paper's tables and supplementary files (Rummagene). Names were converted to human gene symbols, whatever the organism studied; row order is not kept.

Column: 41417_2022_531_MOESM2_ESM.xlsx-Tabelle1-Gene
Caption: respective controls using the 2−ΔΔCt method. Primer sequences can be found in supplementary table **1**  Supplementary Table 1
Genes (128): DRAXIN ZNF420 BCL2A1 SLFN5 CHN1 ZNF608 TOX LAMA4 TMEM200A PLAC1 PDLIM1 SEMA3A FAP PAM CRAT ZNF419 PDGFA EVI2A BHLHE41 OSCAR HSPB2 ADGRL4 SLC6A17 MGST1 DSC2 DMKN PAX7 STARD5 GALM IFI44L ARPC3 ARHGEF4 SLC1A3 PDLIM5 ZNF615 MOB3B LSP1 APOBEC3G PLAC8 ALOX5 HAS2 SPANXB1 SLC25A25 LIMS2 PRR16 CCL2 LIPH PRSS33 RGS4 MYL2 APOBEC3C SYT8 COL8A1 VGF CPA4 RIPOR2 TNFAIP6 C1orf198 CFI SERPINF1 EDN2 ZC4H2 TMEM40 LMAN1 GPR132 SNX13 ABCC2 DDIT4 SRGN LLGL2 KCNB1 RGS16 APOBEC3F H2AC6 XYLT1 ALDH1L1 NAV1 AKAP12 SELENBP1 ATP11C ACKR3 FMNL2 IGFL1 ETV1 ADIRF SULT1A1 FAM78A IGFL3 ITGA2 LAMC2 ZNF260 CX3CL1 ADGRG1 IGFBP7 TRABD2A MLLT3 BMPR1B CNN1 FOXA2 ANK3 CDH6 DOCK4 TMEM154 ASXL3 HSPA1A RPS4Y1 HES7 ZNF618 PBX1 LY6K COL20A1 TGFB2 BST2 LTC4S ADGRL3 NOSTRIN MAP2K6 FGD4 PDE4B S100A4 ACTB MISP ZNF605 SLITRK6 IFI44 LEMD1 CSAG1 SPP1

Column: 41417_2022_531_MOESM2_ESM.xlsx-Tabelle1-Ensembl_identifier
Caption: respective controls using the 2−ΔΔCt method. Primer sequences can be found in supplementary table **1**  Supplementary Table 1
Genes (129): PRR16 CPA4 ZNF260 ARHGEF4 MGST1 SEMA3A LLGL2 SLC6A17 ARPC3 VGF ZNF618 TMEM40 SYT8 C1orf198 SLC25A25 BHLHE41 KCNB1 CCL2 ZC4H2 ZNF608 MAP2K6 SPANXB1 APOBEC3C SLITRK6 ANK3 SLC1A3 BCL2A1 CFI ITGA2 PDLIM1 TNFAIP6 UTS2B PDGFA SELENBP1 PLAC8 GALM RIPOR2 CRAT BST2 ATP11C IFI44 APOBEC3F PAX7 PBX1 DDIT4 LMAN1 RPS4Y1 LSP1 TGFB2 ALDH1L1 ADGRG1 DMKN SERPINF1 NOSTRIN SPP1 TMEM154 H2AC6 GPR132 IGFBP7 STARD5 APOBEC3G SLFN5 PRSS33 LAMA4 CCN3 LTC4S CHN1 LIMS2 IGFL1 DOCK4 ADIRF ALOX5 PLAC1 CDH6 CSAG1 ZNF420 RGS4 COL8A1 FOXA2 ADGRL3 SULT1A1 PAM EDN2 OSCAR FMNL2 CX3CL1 LY6K FGD4 LAMC2 HAS2 ETV1 DSC2 IGFL3 CNN1 DRAXIN BMPR1B TRABD2A ZNF615 PDLIM5 TOX MLLT3 NAV1 SRGN TMEM200A LIPH ACTB SNX13 ZNF605 XYLT1 FAP HSPB2 COL20A1 MYL2 S100A4 IFI44L ADGRL4 LEMD1 ASXL3 MOB3B EVI2A AKAP12 HES7 ZNF419 PDE4B ACKR3 RGS16 ABCC2 FAM78A HSPA1A

Column: 41417_2022_Article_531.nxml--Epithelial_to_mesenchymal_transition
Caption: To identify possible cellular processes affected by 5-LO in HCT-**1**  Comprehensive overview of the differentially expressed genes per cell line grouped according to their involvement in cellular processes important for tumorigenesis. Genes involved in more than one process are listed several timesARPC3S100A4TGFB2CSAG1NAV1ADD2AMN1ANK3ARHGEF4CNN1DESDNAH2DRAXINEPPK1FGD4FMNL2KIAA1211LLGL2LSP1MISPMYH16MYL1MYL2PARD6APLXNA4RHOFSNX13THSD7ATNNT2UNC5C
Genes (37): CDH6 DES CRYAB CPA4 DSC2 LAMA4 MAGEA10 FMNL2 MAP2K6 TGFB2 CNN1 LAMC2 AREG FOXA2 CHN1 LIPH ADGRG1 DMKN PBX1 DOC2B HAS2 IGFBP7 S100A4 BHLHE41 DRAXIN LEMD1 ETV1 ITGA2 CST6 CX3CL1 CCL2 BCL2A1 ACKR3 AKAP12 MGST1 FAP TRABD2A

Column: 41417_2022_Article_531.nxml--Migration
Genes (25): VGF PAM TNFAIP6 SLFN5 PAX7 WNT5B MUC4 SELENBP1 NTRK3 PDGFA RHOF SPP1 PARD6A SHKBP1 PRR16 THSD7A PDE4B SPANXB1 SERPINF1 RGS4 TGM1 ST6GAL1 RGS16 MUC15 STUB1

Column: 41417_2022_Article_531.nxml--Extracellular_matrix_adhesion
Genes (42): BCL2A1 HOXC11 CNN1 ADD2 BST2 DMKN CHN1 BHLHE41 FAP ETV1 DYSF EGLN3 DDIT4 GADL1 CDH6 CX3CL1 HAS2 AKAP12 CDKL1 EPPK1 NAV1 ETNK2 DOC2B CRYAB AREG FAM3A NOSTRIN ADGRG1 CCL2 EVI2A TRABD2A DRAXIN FOXA2 DES CST6 FMNL2 GPR132 ARPC3 ARHGEF4 EDN2 DSC2 ACKR3

Column: 41417_2022_Article_531.nxml--Transcription
Genes (33): MAGEA10 IFI44 PDE4B PBX1 NTRK3 LSP1 METRN NDUFS3 PARD6A NELL1 ITGA2 MUC15 IL17RC PAX7 MAP2K6 MUC4 NINJ2 PDLIM5 KCNB1 LEMD1 RPS4Y1 LIPH MAPK9 PAM LAMC2 PDGFA LRRC32 MYL2 MGST1 IFI44L LAMA4 ITGB1BP1 IGFBP7

Column: 41417_2022_Article_531.nxml--G_protein_signaling
Genes (35): WNT5B SRGN ST6GAL1 TNFRSF9 RGS16 UNC5C SERPINF1 SLFN5 SEMA3A TMEM130 XKR4 SHKBP1 SYT8 PLAC1 RIPOR2 TSHZ2 SPANXC SPANXB1 RHOF S100A4 TOX TADA1 ZFP82 SPP1 TGM1 TNFAIP6 PLAC8 TGFB2 SELENBP1 RGS4 STUB1 THSD7A VGF PLXNA4 PRR16

Column: 41417_2022_Article_531.nxml--cytoskeleton_organization
Genes (31): BST2 DSC2 LAMC2 DMKN HAS2 TGFB2 MUC15 LAMA4 MUC4 ADAMTSL5 TNFAIP6 FAP NINJ2 COL8A1 TGM1 PCDHB12 PARD6A ITGB1BP1 TMTC2 STUB1 XYLT1 CST6 S100A4 ITGA2 COL20A1 SPP1 PCDHA12 COL22A1 COL5A3 SRGN CDH6

Column: 41417_2022_Article_531.nxml--Unnamed_7
Genes (15): MLLT3 ZNF420 ZNF419 ZNF566 APOBEC3G ZNF605 APOBEC3C HES7 ZFP82 ZNF615 ZNF608 ZNF260 ZFP14 ZNF618 TSHZ2

Column: 41417_2022_Article_531.nxml--Unnamed_8
Genes (17): RGS4 RASGRP4 ARHGEF4 ADGRG1 KNDC1 RHOF DOCK4 CHN1 ADGRL4 RGS16 ADGRL3 PARD6A OR51B5 AKAP12 RIPOR2 GLP2R PMVK

Column: 41417_2022_Article_531.nxml--Unnamed_9
Genes (29): ARHGEF4 FMNL2 RHOF NAV1 LSP1 DRAXIN TNNT2 DES UNC5C MYL2 TGFB2 CRACD MYL1 ARPC3 FGD4 ADD2 PARD6A PLXNA4 S100A4 EPPK1 THSD7A ANK3 SNX13 DNAH2 LLGL2 CSAG1 AMN1 CNN1 MISP
